Paper: PMC10849471
Gene lists read by software from the paper's tables and supplementary files (Rummagene). Names were converted to human gene symbols, whatever the organism studied; row order is not kept.

Column: media-2.xlsx-Two-sample_mod_T-id_mapped
Genes (1349): AARS1 ABCD3 ABCE1 ABCF1 ABCF2 ABHD14B ACAD9 ACADM ACADVL ACAT1 ACAT2 ACIN1 ACLY ACO1 ACO2 ACOT7 ACP1 ACSL4 ACTA1 ACTB ACTBL2 ACTG2 ACTL6A ACTN1 ACTN2 ACTN3 ACTN4 ACTR2 ACTR3 ACTR3B ADAM17 ADAR ADSL ADSS2 AGR2 AHCY AHCYL1 AHNAK AHSA1 AIMP1 AIMP2 AIP AK2 AKR1A1 AKR7A2 ALAD ALB ALDH16A1 ALDH1A1 ALDH2 ALDH7A1 ALDH9A1 ALDOA ALDOC ALOX5AP ALYREF ANP32A ANP32B ANP32E ANXA1 ANXA11 ANXA2 ANXA4 ANXA5 ANXA6 ANXA7 AP1B1 AP1G1 AP1M1 AP2A2 AP2B1 AP2M1 AP2S1 AP3B1 APEH APEX1 API5 APRT ARCN1 ARF1 ARF3 ARF4 ARF5 ARF6 ARG1 ARHGAP1 ARHGDIA ARHGDIB ARHGEF12 ARHGEF2 ARL1 ARL8B ARMC8 ARPC1A ARPC1B ARPC2 ARPC3 ARPC4 ARPC5 ARPC5L ASAH1 ASAP2 ASS1 ATG3 ATIC ATP1A1 ATP1A2 ATP1A3 ATP1A4 ATP1B3 ATP2A1 ATP2A2 ATP5F1A ATP5F1B ATP5F1C ATP5F1D ATP5F1E ATP5ME ATP5MF ATP5MG ATP5MK ATP5PB ATP5PD ATP5PO ATP6AP1 ATP6V0D1 ATP6V1A ATP6V1B2 ATP6V1G1 AZU1 BANF1 BASP1 BKGD BLMH BLTP3A BLVRA BSG BTF3 BTK BUB3 BZW1 BZW2 C1QBP CA2 CACYBP CAD CALM1 CALR CALU CAMK2D CAND1 CANX CAP1 CAP2 CAPG CAPN1 CAPNS1 CAPRIN1 CAPZA1 CAPZA2 CAPZB CAT CBR1 CBX1 CBX3 CBX5 CCAR1 CCAR2 CCDC124 CCT2 CCT3 CCT4 CCT5 CCT6A CCT6B CCT7 CCT8 CD44 CDC37 CDC42 CDK1 CDK6 CDK9 CDV3 CEP112 CES1 CFL1 CHI3L1 CHID1 CHMP4A CHMP4B CHORDC1 CIRBP CKAP4 CKMT1B CLHC1 CLIC1 CLIC6 CLNS1A CLTA CLTC CLU CMPK1 CNN2 CNN3 CNPY2 COASY COLGALT1 COPA COPB1 COPB2 COPG1 CORO1A CORO1B CORO1C CORO7 COTL1 COX4I1 COX5A COX5B COX7A2 COXFA4 CPM CPNE1 CPNE3 CPNE6 CPSF6 CPSF7 CRIP1 CRKL CRMP1 CS CSDE1 CSE1L CSK CSNK1A1 CSNK2A1 CSNK2A2 CSRP1 CSTA CSTB CTBP2 CTNNB1 CTPS1 CTSA CTSB CTSC CTSD CTSG CTSZ CYB5R3 CYCS CYFIP2 CYRIA CYRIB DAB2IP DAD1 DARS1 DARS2 DAZAP1 DBI DBNL DCD DCK DCPH1 DCXR DDB1 DDOST DDX1 DDX17 DDX18 DDX19B DDX21 DDX39A DDX39B DDX3X DDX4 DDX46 DDX5 DDX50 DDX6 DECR1 DEK DENR DERL1 DHCR7 DHX15 DHX9 DIS3 DLD DNAJA1 DNAJA2 DNAJB1 DNAJC7 DNAJC8 DNM1 DNM1L DNM2 DNMT1 DOCK2 DPP3 DPP7 DPYSL2 DR1 DRAP1 DRG1 DRG2 DSC1 DSC3 DSG1 DSP DSTN DTD1 DTYMK DUSP3 DUT DYNC1H1 EBP ECH1 ECM1 ECT2 EDF1 EEF1A1 EEF1A2 EEF1B2 EEF1D EEF1G EEF2 EFCAB5 EFHD2 EFTUD2 EHD4 EIF1AY EIF2S1 EIF2S2 EIF2S3 EIF3A EIF3B EIF3C EIF3CL EIF3D EIF3E EIF3F EIF3H EIF3J EIF3L EIF4A1 EIF4A2 EIF4A3 EIF4E EIF4E1B EIF4G1 EIF4G2 EIF4H EIF5 EIF5A EIF5A2 EIF5B EIF6 ELAVL1 ELAVL4 ELOB ELOC EMC1 EMG1 ENO1 ENO2 ENSA EP400 EPRS1 ERAP1 ERC2 ERCC6 ERLIN1 ERLIN2 ERP29 ERP44 ESD ESYT1 ESYT2 ETF1 ETFA ETFB EVPL EWSR1 EZR FABP5 FAH FARSA FARSB FASN FBL FCER1G FDPS FEN1 FERMT3 FGFR1 FH FHL1 FKBP2 FKBP3 FLG2 FLII FLNA FLNB FLNC FOXC2 FOXN2 FOXP1 FSCN1 FUBP1 FUBP3 FUCA1 FUS G3BP1 G6PD GAA GALK1 GANAB GAPDH GARS1 GART GBA1 GBE1 GCFC2 GCHFR GCN1 GDI1 GDI2 GFPT1 GFUS GGCT GGH GLA GLB1 GLO1 GLOD4 GLRX GLUD1 GMFG GMPS GNA12 GNAI2 GNAI3 GNAT3 GNB1 GNB3 GNL3 GNPDA1 GNS GOLGA3 GOT1 GPI GPX1 GRB2 GRHPR GRK2 GSN GSPT1 GSPT2 GSS GSTK1 GSTM1 GSTM3 GSTO1 GSTP1 GTF2I H1-0 H1-1 H1-10 H1-4 H1-5 H1-6 H2AC14 H2AC20 H2AC21 H2AC25 H2AX H2AZ1 H2BC11 H2BC15 H3C14 H4C9 HADH HADHA HADHB HARS1 HAT1 HBA1 HBD HBS1L HCFC1 HCLS1 HDAC1 HDGF HDGFL2 HERC5 HEXA HEXB HINT1 HLA-A HLA-B HMGA1 HMGB1 HMGB2 HMGB3 HMGN2 HMGN5 HNRNPA0 HNRNPA1 HNRNPA1L2 HNRNPA2B1 HNRNPA3 HNRNPAB HNRNPC HNRNPCL1 HNRNPD HNRNPDL HNRNPF HNRNPH1 HNRNPH3 HNRNPK HNRNPL HNRNPM HNRNPR HNRNPU HP1BP3 HPRT1 HRNR HSD17B10 HSD17B12 HSD17B4 HSP90AA1 HSP90AB1 HSP90B1 HSPA1A HSPA4 HSPA4L HSPA5 HSPA6 HSPA8 HSPA9 HSPB1 HSPD1 HSPE1 HSPH1 HUWE1 HYOU1 IARS1 IARS2 IDE IDH1 IDH2 IDH3A IGF2BP2 IGF2BP3 ILF2 ILF3 ILKAP IMMT IMP4 IMPA1 IMPA2 IMPDH1 IMPDH2 INPPL1 IPO5 IPO7 IQGAP1 IQGAP2 ITGAL ITGB2 IVL JPT1 JPT2 JUP KARS1 KATNAL2 KDM1A KHDRBS1 KHSRP KIF21B KMT5B KPNA2 KPNB1 KRT1 KRT10 KRT14 KRT16 KRT19 KRT2 KRT28 KRT37 KRT5 KRT6A KRT6B KRT7 KRT75 KRT76 KRT77 KRT78 KRT79 KRT8 KRT80 KRT81 KRT9 LAMP1 LAMP2 LAMTOR1 LAMTOR5 LAP3 LARP7 LARS1 LASP1 LBR LCMT1 LCP1 LDHA LDHAL6B LDHB LGALS1 LGALS3 LGALS7 LGALS9 LGALS9C LGALSL LMAN2 LMNA LMNB1 LMNB2 LOC102724334 LONP1 LRBA LRPPRC LRRC47 LRRC59 LSM3 LSM6 LSM8 LTF LUC7L LUC7L2 LYN LYPLA1 LYZ MACROH2A1 MACROH2A2 MAL2 MANF MAPK1 MAPK14 MAPRE1 MAT1A MAT2A MAT2B MATR3 MBNL3 MCM2 MCM3 MCM4 MCM5 MCM6 MCM7 MCTS1 MDH1 MDH2 ME1 ME2 MEF2D METAP1 METAP2 METTL2A MGST2 MGST3 MICAL1 MNDA MOB1B MPO MRE11 MRPL12 MRTO4 MSH2 MSN MT-ATP6 MT-CO2 MTA2 MTDH MTHFD1 MTPN MTREX MYCBP2 MYDGF MYH10 MYH11 MYH14 MYH9 MYL12A MYL6 MYO1F NAA10 NAA15 NAA50 NACA NACA2 NAGK NANS NAP1L1 NAP1L4 NAPA NAPRT NARS1 NASP NAT10 NAXE NCBP1 NCF4 NCSTN NDRG1 NDUFA13 NDUFAF7 NDUFB10 NDUFB4 NDUFS1 NDUFS3 NDUFS8 NDUFV2 NEDD8 NEK9 NFATC2 NFIB NHERF1 NIBAN2 NID1 NLN NME1 NME2 NMT1 NNT NONO NOP56 NOP58 NPEPPS NPM1 NRAS NSF NSUN2 NUCB2 NUCKS1 NUCLEOLIN NUDC NUDT17 NUDT21 NUDT5 NUP155 NUP160 NUP205 NUP210 NUTF2 OLA1 OTUB1 OXCT1 P3H1 P4HB PA2G4 PABPC1 PABPC3 PABPC4 PABPN1 PACSIN2 PAFAH1B1 PAFAH1B2 PAICS PAK1 PAK2 PAK3 PARK7 PARP1 PAXX PBDC1 PCBP1 PCBP2 PCMT1 PCNA PCNP PCYOX1 PDAP1 PDCD10 PDCD6 PDCD6IP PDHA1 PDHB PDIA3 PDIA4 PDIA6 PEBP1 PEPD PFDN1 PFDN2 PFKL PFKP PFN1 PGAM1 PGAM5 PGD PGK1 PGLS PGM2 PHB1 PHB2 PHGDH PITPNB PKLR PKM PKN1 PKP1 PLBD1 PLCG2 PLCL2 PLD3 PLEC PLEK PLIN3 PLOD3 PLP2 PLPBP PLS3 PMPCA PNP POF1B POLD1 POLR1A POTEF PPA1 PPA2 PPCS PPFIA1 PPIA PPIAL4F PPIB PPID PPIH PPL PPM1G PPP1CA PPP1CB PPP1CC PPP1R7 PPP2CB PPP2R1A PPP2R5D PPT1 PRCP PRDX1 PRDX2 PRDX3 PRDX4 PRDX5 PRDX6 PREP PRKACB PRKCD PRKCSH PRKDC PRMT1 PRMT5 PRPF19 PRPF40A PRPF8 PRPS1 PRPS1L1 PRRC1 PRSS1 PRSS3 PRTN3 PSIP1 PSMA1 PSMA2 PSMA3 PSMA4 PSMA5 PSMA6 PSMA7 PSMA8 PSMB1 PSMB2 PSMB3 PSMB4 PSMB5 PSMB6 PSMB7 PSMB8 PSMB9 PSMC1 PSMC2 PSMC3 PSMC4 PSMC6 PSMD1 PSMD11 PSMD12 PSMD13 PSMD14 PSMD2 PSMD3 PSMD4 PSMD6 PSMD7 PSMD8 PSME1 PSME2 PSME3 PSMG1 PSPC1 PTBP1 PTBP2 PTBP3 PTDSS1 PTMA PTPN6 PTPRC PUF60 PURA PUS7 PYCARD PYGL QARS1 QSOX1 RAB10 RAB11A RAB11B RAB13 RAB14 RAB15 RAB1A RAB1B RAB2A RAB2B RAB32 RAB33B RAB35 RAB39A RAB3B RAB5A RAB5C RAB6A RAB7A RAC1 RAC2 RACK1 RAD23B RALA RALY RALYL RAN RANBP1 RANGAP1 RAP1A RAP1B RARS1 RBBP4 RBBP7 RBM14 RBM3 RBM39 RBM8A RBMX RBPJ RCC1 RCC2 RECQL RERE RFC5 RHOG RIOK2 RNASEH2C RNH1 RNPEP RO60 RPA1 RPA2 RPF2 RPIA RPL10 RPL10A RPL11 RPL12 RPL13 RPL13A RPL14 RPL15 RPL17 RPL18 RPL18A RPL19 RPL21 RPL22 RPL23 RPL23A RPL24 RPL26 RPL27 RPL27A RPL28 RPL29 RPL3 RPL30 RPL31 RPL32 RPL34 RPL35 RPL35A RPL36 RPL36A RPL37A RPL38 RPL39 RPL4 RPL5 RPL6 RPL7 RPL7A RPL7L1 RPL8 RPL9 RPLP0 RPLP1 RPLP2 RPN1 RPN2 RPRD1B RPS10 RPS11 RPS12 RPS13 RPS14 RPS15 RPS15A RPS16 RPS17 RPS18 RPS19 RPS2 RPS20 RPS21 RPS23 RPS24 RPS25 RPS26 RPS27 RPS28 RPS29 RPS3 RPS3A RPS4X RPS4Y1 RPS4Y2 RPS5 RPS6 RPS6KA1 RPS6KA2 RPS7 RPS8 RPS9 RPSA RRM1 RSL1D1 RTCA RTCB RTN4 RTRAF RUVBL1 RUVBL2 S100A11 S100A14 S100A16 S100A4 S100A6 S100A8 S100A9 SAFB SAMHD1 SAP18 SAR1A SARNP SARS1 SCCPDH SCP2 SCPEP1 SDCBP SDHA SDHB SEC11A SEC13 SEC22B SEC23B SEC31A SEC61A1 SEC63 SEPTIN2 SEPTIN7 SEPTIN8 SEPTIN9 SERBP1 SERPINB8 SERPINH1 SET SF1 SF3A1 SF3A2 SF3A3 SF3B1 SF3B2 SF3B3 SF3B6 SFN SFPQ SFXN1 SH3BGRL SH3BGRL3 SHMT2 SKIC8 SLC25A1 SLC25A11 SLC25A24 SLC25A3 SLC25A44 SLC25A5 SLC25A6 SLC2A1 SLC2A5 SLC3A2 SLC75A1 SLIRP SMAD9 SMAP2 SMARCA5 SMARCC2 SMC1A SMC2 SMC3 SMC4 SND1 SNRNP200 SNRNP40 SNRNP70 SNRPA SNRPA1 SNRPB SNRPD1 SNRPD2 SNRPD3 SNRPE SNU13 SNX2 SNX3 SON SPAG1 SPCS3 SPTAN1 SQOR SRI SRM SRP14 SRP68 SRP72 SRPRA SRRM2 SRSF1 SRSF10 SRSF11 SRSF2 SRSF3 SRSF5 SRSF6 SRSF7 SRSF9 SSB SSBP1 SSR1 SSR4 SSRP1 ST13 STAG2 STAT1 STIM1 STIP1 STMN1 STMN2 STOML2 STRAP STS STT3A STXBP3 SUB1 SUMO3 SUN2 SUPT16H SURF4 SVIL SYK SYNCRIP SYNE1 SYNGR2 SYNM SYPL1 SYTL2 TAF15 TAGLN2 TALDO1 TARDBP TARS1 TBCA TBCE TBR1 TCEA1 TCERG1 TCP1 TDRD7 TECR THNSL1 TIA1 TIMM13 TIMM8A TIPRL TK1 TKT TLN1 TLN2 TM9SF2 TMA7 TMCO1 TMED10 TMED9 TMEM109 TMEM33 TMPO TMSB10 TMX1 TNPO1 TOLLIP TOMM40 TOP1 TOP1MT TOP2A TOP2B TOR1AIP1 TPD52L2 TPI1 TPM2 TPM3 TPM4 TPP1 TPP2 TPT1 TRA2A TRA2B TRAP1 TRIM23 TRIM25 TRIM28 TSN TSR1 TTC1 TTLL12 TUBA1B TUBA4A TUBA8 TUBB TUBB2A TUBB2B TUBB4A TUBB4B TUBB6 TUFM TWF1 TWF2 TXN TXNDC12 TXNDC17 TXNL1 TYMP U2AF1 UBA1 UBA2 UBAP2L UBC UBE2D3 UBE2E1 UBE2I UBE2L3 UBE2N UBE2V1 UBR5 UFC1 UFM1 UGGT1 UGP2 UMPS UNC45A UPF1 UQCR10 UQCRC1 UQCRC2 URB1 USO1 USP10 USP14 USP28 USP7 VAMP8 VAPA VARS1 VASP VAT1 VAV1 VCL VCP VDAC1 VDAC2 VDAC3 VIM VPS13A VPS26A VPS35 VPS4A VTA1 WDR1 WDR77 XPNPEP3 XPO1 XRCC5 XRCC6 XRN2 YARS1 YBX1 YOD1 YTHDF3 YWHAB YWHAE YWHAG YWHAH YWHAQ YWHAZ ZMPSTE24 ZMYM3 ZMYM6 ZNF207 ZNF777 ZYX
